Paper: PMC13738218
Gene lists read by software from the paper's tables and supplementary files (Rummagene). Names were converted to human gene symbols, whatever the organism studied; row order is not kept.

Column: v1.xml-Table_1-Genes
Genes (40): ABCC4, POR, CYP1B1, RARG, CYP2C8, TPMT, UGT1A6, CYP2C19, SLCO1B3, CYP2B6, ABCB5, SLC22A2, OTOS, GGH, ABCC1, TP53, SLC28A2, SLC22A16, CBR1, CYP2D6, NFE2L2, SLC29A1, MDM2, DHFR, CYP1A2, ABCG2, MTR, FOXM1, ITPA, ABCB1, CYP2J2, CYP2C9, ABCC10, SLC28A3, NUDT15, ABCC3, IMPDH1, MTHFR, CYP3A5, CDH13
